Source: Rummagene, which extracts columns of genes from supplementary tables. Genes are given as human symbols even where the study used another organism, and not in the table's order.

Genes (8): CLK1 RPS6KA3 MAPK8 GSK3B TXK PAK4 SULT1E1 MAPK1
Column: dddt-10-3109.nxml--Groups; dddt-10-3109.nxml--Group
Caption: binding energies of quercetin, isoquercitrin, and inhibitors investigated in this study are summarized in **Table 2**  Interactions of quercetin, isoquercitrin, and selected inhibitors with serine/threonine kinasesAGCAkt2AuroraRSK2CaMKCMGCERK2p38αJNK1GSK3BCLK1STEPAK4Plk1TKL

Paper: PMC5045902
